Source: Rummagene, which extracts columns of genes from supplementary tables. Genes are given as human symbols even where the study used another organism, and not in the table's order.

Genes (6): IL2 IL10 TNF IL4 IL17A IL6
Column: fimmu-15-1416476.nxml-Table_1-Parameter

Paper: PMC11219816
